Source: Rummagene, which extracts columns of genes from supplementary tables. Genes are given as human symbols even where the study used another organism, and not in the table's order.

Genes (6): IL6, CCL5, IFNB1, ISG15, IFIT1, ARIH1
Column: 41467_2022_33671_MOESM3_ESM.xlsx-Figure_S1-Unnamed_2

Paper: PMC9551088
